Source: Rummagene, which extracts columns of genes from supplementary tables. Genes are given as human symbols even where the study used another organism, and not in the table's order.

Genes (6): BDNF, GAPDH, HMOX1, HSPA1A, KEAP1, TP53
Column: main.nxml-Table_1-Target

Paper: PMC11088260
